Gene lists read by software from the paper's tables and supplementary files (Rummagene). Names were converted to human gene symbols, whatever the organism studied; row order is not kept.

Genes (22): ACSL1 ADCY5 ANK1 AP3S2 C2CD4A CDC123 GCK GLIS3 IGF2BP2 KCNJ11 KLHL42 LPP MPHOSPH9 RASGRP1 SRR TMEM154 TMEM163 TP53INP1 WFS1 ZBED3 ZFAND3 ZMIZ1
Column: 41467_2019_9975_MOESM10_ESM.xlsx-Sheet1-Unnamed_3
Caption: variants at both known T2D loci and genome-wide1,2,23 (Supplementary Data 6, see Methods). Among 10**7**  Supplementary Data 7

Genes (1882): AAMDC AARS2 AATF ABAT ABCA1 ABCA10 ABCA2 ABCC11 ABHD11 ABHD12 ABHD5 ABL1 ABLIM1 ABRACL ABTB2 ABTB3 ACAP1 ACBD3 ACBD4 ACOT13 ACTN4 ACVR1 ACYP2 ADAD2 ADAM17 ADAMTS2 ADAMTS6 ADCY4 ADHFE1 ADM ADNP ADO ADORA2A ADPGK AEN AFF1 AFF4 AFTPH AGBL3 AGO2 AHCYL1 AHDC1 AJAP1 AK9 AKR1B15 AKTIP ALCAM ALDH1A1 ALDH4A1 ALDH7A1 ALG11 ALG3 ALG9 ALKBH2 ALOX15 ALOXE3 ALPL AMACR AMBP AMMECR1 ANG ANGEL1 ANKH ANKLE1 ANKRD10 ANKRD11 ANKRD17 ANKRD24 ANKRD36 ANKRD36C ANKRD6 ANKRD60 ANP32B ANTXR1 ANXA6 AP2S1 AP3M2 AP3S1 AP3S2 AP5B1 APBB2 APBB3 APEH APH1B APOBEC4 APOM APPL2 APRT ARAP1 ARHGAP22 ARHGAP24 ARHGAP26 ARHGAP5 ARHGEF10L ARHGEF12 ARHGEF15 ARHGEF17 ARHGEF4 ARHGEF7 ARID1A ARID1B ARID3A ARID5B ARL3 ARL4C ARL6IP1 ARLN ARMC2 ARMC5 ARRDC3 ARSK ASAP2 ASCC1 ASCC2 ASIC2 ASPG ASPH ASXL1 ASXL3 ATF3 ATF7IP ATG10 ATG12 ATG16L1 ATL1 ATP2A3 ATP2B1 ATP5F1E ATP5MC2 ATP5PO ATP6V0E2 ATP6V1G1 ATP6V1H ATP7B ATP8A1 ATXN7L1 AUTS2 AXDND1 AXIN2 B3GALT5 B3GNT2 B3GNT9 B9D1 BACH2 BAG6 BAHCC1 BAIAP2 BAMBI BARX2 BBS10 BCAR3 BCAS4 BCL11A BCL2L1 BCL2L11 BCL6 BCL7A BCL9 BCOR BCR BET1L BHLHE41 BICRA BICRAL BIN3 BMAL1 BMI1 BMP5 BNIP3L BOC BOD1 BOLA3 BPIFC BRD7 BRI3BP BRWD1 BTBD2 BTBD3 BTG1 BTG3 BUB1B-PAK6 BZW1 C11orf65 C12orf75 C14orf39 C19orf67 C1QA C1QB C1QC C1QL1 C1QTNF12 C1QTNF8 C1orf232 C2CD4A C2CD4B C4orf36 C4orf50 C5orf58 C6orf47 C6orf52 C6orf89 C8G CA11 CABP1 CACNA1C CACNB2 CADM1 CADPS CALB2 CALCB CALCR CALCRL CALM1 CALM2 CAMK1D CAMK1G CAMK2D CAMTA2 CAPS2 CAPZA1 CAPZB CARHSP1 CARM1 CARMIL1 CARMIL3 CASD1 CASKIN2 CASP7 CASP9 CASQ1 CASQ2 CAST CASTOR1 CASZ1 CATSPERG CBFA2T3 CBLC CBLN3 CBR4 CBX3 CBX4 CBX6 CBX8 CC2D2A CCDC124 CCDC183 CCDC197 CCDC198 CCDC28A CCDC3 CCDC33 CCDC34 CCDC51 CCDC57 CCDC80 CCDC82 CCDC85C CCDC9 CCDC92 CCND3 CCNE2 CCNF CCNT2 CCT2 CD2AP CD300A CD7 CD82 CD9 CDC14A CDC20 CDC23 CDC42BPA CDC42BPG CDC42EP2 CDC42EP3 CDC42SE2 CDH22 CDH24 CDHR4 CDIP1 CDK14 CDK19 CDK5R1 CDK6 CDK9 CDKN1A CDKN1C CDKN2A CDKN2B CDS2 CDX2 CDYL CEACAM21 CEBPB CEBPE CENPL CENPM CENPS CENPS-CORT CENPW CEP162 CEP295 CEP57L1 CERS5 CES5A CFAP20DC CFAP251 CFAP276 CFAP58 CFAP61 CFAP68 CFAP97 CFD CHAD CHCHD10 CHD9 CHGA CHGB CHMP6 CHRAC1 CHRNA1 CHRNB2 CHST13 CHST2 CHTF8 CIAO1 CIMAP2 CIMIP5 CISD2 CITED2 CKAP4 CLCN5 CLDN4 CLK3 CLMB CLP1 CLPB CLPX CLSTN2 CMIP CMTM3 CNKSR1 CNKSR3 CNNM2 CNNM4 CNOT10 CNPPD1 COBLL1 COG1 COG2 COG4 COL28A1 COL8A2 COLGALT2 COMMD3 COMMD3-BMI1 COMMD4 COMMD6 COPG1 COPS8 CORO1A CORO2B COTL1 COX10 COX7A2L COXFA4L3 CPD CPE CPEB2 CPEB4 CPLANE2 CPNE2 CPNE5 CRACDL CREB5 CREBBP CRH CRIM1 CRISP1 CRMP1 CRYM CSK CSNK1A1 CSNK2A2 CSNK2B CSRP1 CSTF3 CTBP1 CTBS CTDSP1 CTDSPL CTR9 CTRL CTTNBP2 CTTNBP2NL CUEDC1 CUTA CUX1 CX3CR1 CXCL12 CXXC4 CXXC5 CYB561D1 CYB5D1 CYB5R3 CYB5R4 CYC1 CYLD CYP20A1 CYP2U1 CYS1 D2HGDH DAAM1 DACH1 DACT2 DAGLA DAPK1 DAPK2 DARS2 DAZL DCAF11 DCANP1 DCDC1 DCPH1 DCTN6 DDIT4 DDR1 DEAF1 DECR1 DENND4A DENND6B DEPDC5 DERL1 DERL2 DES DGKD DGKH DGUOK DHRS1 DHRS13 DHRS3 DHRS4 DHRS7B DHX33 DHX36 DHX37 DHX40 DHX58 DIP2B DIP2C DIRAS2 DIRAS3 DIXDC1 DLG5 DLK2 DLX3 DLX5 DMAP1 DMRTA1 DNAAF2 DNAJC16 DNAJC21 DNAJC24 DNAJC27 DNASE1L1 DNM1L DNM2 DNMT3A DOK2 DPEP2 DPH1 DPH6 DPP6 DPP7 DPY19L1 DPY19L2 DPYSL2 DPYSL3 DRC8 DSCAM DSG2 DST DTWD2 DTX3L DTX4 DUOX2 DUOXA2 DUSP1 DUSP10 DUSP4 DUSP5 DUSP7 DUT DYNC1H1 DYNLRB1 DYRK2 DYRK3 E2F6 EAF2 EBLN2 ECE2 ECHDC2 EDEM2 EEIG1 EEPD1 EFCAB5 EFCAB9 EFHC1 EFNA2 EFNA4 EFR3B EHBP1 EID1 EIF4A3 EIF4E3 EIF5 EIF5A ELAPOR1 ELAVL1 ELAVL3 ELAVL4 ELF2 ELK4 ELL2 ELMO1 ELMO2 ELP4 ELP6 EMC10 EMC6 EMC7 EML5 ENAH ENOX1 ENPP2 ENPP7 EP300 EPAS1 EPB41 EPB41L2 EPB41L3 EPB41L4B EPC2 EPN3 EPOP EPOR EPS8L2 ERCC4 ERCC6 ERGIC1 ERN1 ERRFI1 ESPN ESRP2 ETS1 ETV6 EXOSC2 EXTL3 EZR FADS2 FAM107A FAM107B FAM110A FAM117A FAM120A FAM120AOS FAM124A FAM135B FAM167A FAM171B FAM20A FAM222A FAM53B FBL FBXL22 FBXL8 FBXO11 FBXO16 FBXO24 FBXO27 FBXO28 FBXO3 FBXO34 FBXO42 FBXO7 FBXW5 FBXW7 FCRL6 FDXACB1 FEM1A FEN1 FER1L5 FFAR3 FGD2 FGF1 FGF17 FGF18 FGGY FHDC1 FIG4 FIZ1 FJX1 FKBP5 FLNB FLOT1 FLOT2 FLVCR1 FMNL2 FNBP1 FNBP1L FNDC11 FNDC3B FNIP2 FOXA2 FOXD2 FOXJ1 FOXJ3 FOXK1 FOXN2 FOXN3 FOXO1 FOXP1 FOXP2 FOXP4 FRA10AC1 FRK FRMD7 FRS2 FRS3 FRY FRYL FSTL4 FTL FTO FUBP3 FUCA1 FUS FUT7 FXYD2 FYB2 FYN FZD1 FZD3 FZD4 FZD5 G6PC2 GABRB3 GAD1 GAD2 GADD45A GADD45B GADD45G GALNT7 GALP GALR3 GARIN5A GAS2 GATD3 GCA GCAT GCNT1 GCNT4 GDA GDF11 GDF5 GEM GEMIN2 GEMIN5 GET4 GFAP GFM2 GFRA2 GGT5 GGTLC3 GID4 GIGYF1 GJD3 GLG1 GLIPR1L1 GLIS3 GLRA1 GLUD1 GLYATL2 GLYR1 GM2A GMPR GNAI1 GNAI3 GNAO1 GNAS GNAT1 GNAZ GOLGA7B GPANK1 GPC1 GPD2 GPR137C GPR3 GPR37L1 GPR61 GPRASP1 GPRASP2 GPRIN3 GRB10 GRIN2A GRK3 GRM4 GSE1 GSTA2 GTF2E2 GTF3C6 GUCY1A1 H1-0 H2AX H3-3A HACD2 HAP1 HAPLN1 HBEGF HDDC2 HEATR3 HECA HECTD3 HERC3 HERPUD2 HES1 HEY1 HINT1 HINT3 HIPK3 HIVEP2 HLA-C HLX HMGB1 HMGCR HNF4A HNRNPA2B1 HNRNPF HOMEZ HOOK2 HOXA7 HOXA9 HOXB3 HOXB5 HOXB9 HR HS3ST3B1 HS6ST1 HSD11B1 HSD17B14 HSD3B7 HSPA13 HSPA9 HSPB9 HTD2 HTR1F HUNK ICAM2 ID2 IER3 IER5L IFFO1 IFI27L2 IFIH1 IGF1R IGFBP3 IGFBP7 IGSF21 IGSF8 IKZF2 IL18R1 IL6ST ILF2 IMMP1L INCA1 INF2 INHBA INHBB INIP INKA1 INPP4B INPP5F INPP5K INPPL1 INSM1 INTS3 INTS6 IPO5 IQCB1 IQCN IQGAP2 IQGAP3 IQSEC1 IQSEC2 IRAG1 IRAK2 IRAK4 IRF1 IRF2 IRF2BP2 IRF2BPL IRF9 IRS1 IRS2 IRX2 ISG20L2 ISL1 ISLR2 ITM2B ITPR1 ITPR3 ITPRID2 JADE1 JADE2 JAG1 JDP2 JMJD1C JRKL JUND KANK2 KANK3 KANSL3 KASH5 KAT6A KAZN KBTBD6 KBTBD7 KCNC1 KCNF1 KCNG3 KCNH2 KCNJ11 KCNJ3 KCNJ6 KCNK1 KCNK9 KCNMA1 KCNRG KCTD11 KCTD12 KCTD19 KCTD8 KDM4A KHDC4 KHNYN KIF13A KIF1C KIF27 KIF3C KIFC3 KIRREL3 KISS1 KLC2 KLF10 KLF11 KLF13 KLF4 KLF6 KLF7 KLF9 KLHDC1 KLHDC2 KLHDC4 KLHL2 KLHL25 KLHL27 KLHL29 KLLN KMT2C KPNA3 KPNA4 KRT28 KRT85 KRTAP16-1 KRTAP17-1 KRTAP5-4 KRTAP5-5 KSR2 LACC1 LARGE1 LCA5 LCN12 LCOR LDHD LDLR LDLRAD3 LDLRAD4 LEKR1 LETM2 LHFPL6 LIMCH1 LIMS1 LIPA LIPG LIPH LIPM LMCD1 LMNTD2 LMTK2 LONP2 LOXL2 LPGAT1 LPIN3 LRCH1 LRCH4 LRFN2 LRIG1 LRRC36 LRRC37A3 LRRC4 LRRC49 LRRC59 LRRC73 LRRN4CL LRRTM3 LRRTM4 LSAMP LSG1 LSM11 LSS LTBP4 LTBR LURAP1L LY6D LY6G5B LY6G5C LYNX1 LYRM7 LYST MAF MAF1 MAFB MAGI1 MAGI2 MAML2 MAML3 MAN1A1 MAN1C1 MAP1B MAP2 MAP2K3 MAP2K7 MAP3K11 MAP3K14 MAP3K5 MAP4K4 MAP4K5 MAP6 MAP7 MAP7D1 MAPKAPK2 MAPRE3 MARCKS MARK2 MAST4 MATN1 MB MBNL1 MBP MC3R MCF2L MCTP2 MDC1 MDK ME2 ME3 MEAK7 MECR MED13 MED26 MED7 MEF2A MEF2D MEI1 MEIS1 MEIS2 MEST METTL25B MEX3B MFHAS1 MFSD1 MGAT5 MGAT5B MIA2 MICAL3 MIMS1 MIS12 MISP3 MKKS MLF2 MLKL MLLT3 MMAA MMP11 MMP14 MMP15 MMP16 MNMIP1 MORN1 MPHOSPH9 MRM1 MRO MRPL20 MRPL22 MRPL23 MRPS10 MRPS28 MRPS31 MRPS33 MRTFA MSI2 MSL2 MST1R MT1X MT2A MTA3 MTCH1 MTERF1 MTFR1L MTNAP1 MTRFR MTSS2 MTUS1 MXD1 MXD3 MYC MYL12A MYL3 MYL7 MYO1B MYO1C MYO3A MYOZ3 MYT1L MZT2B N4BP2 NAA38 NAA50 NAB2 NACA NADK NALF1 NAPA NAT8 NAV1 NBDY NBEA NBL1 NCAM1 NCAPG2 NCOA2 NDRG1 NDUFA6 NDUFAF6 NDUFAF8 NEBL NECAB1 NECAB2 NECTIN1 NECTIN2 NEDD4L NEK5 NEMF NEMP1 NEURL1 NEURL3 NFAM1 NFIL3 NFKBIA NFKBIE NFS1 NHEJ1 NHLRC1 NHP2 NHS NHSL3 NIBAN2 NKD1 NKX6-1 NLRP1 NME1 NME1-NME2 NME2 NMNAT2 NOL4 NOL4L NOP9 NOS3 NOSTRIN NPAS2 NPEPL1 NPIPB2 NPL NPPC NPR1 NPTN NPTX2 NPW NR2C2 NR3C1 NR3C2 NR4A1 NR4A2 NR4A3 NRCAM NREP NRN1L NRP1 NRP2 NRSN2 NRXN2 NSA2 NSD3 NSFL1C NSL1 NSMCE2 NSUN7 NT5DC1 NUBP1 NUDT14 NUDT16L1 NUDT17 NUDT4 NUP160 NUP50 NXPH3 OLFM1 OMP OPTN OR13J1 OR56A1 OR5B21 OSER1 OSR1 OTOR OTUD6B OVOL1 OXA1L OXCT1 P2RX1 P3H3 PA2G4 PAK1IP1 PAM16 PANK2 PAPPA PARL PARP14 PARP6 PARP8 PARVB PATL1 PATZ1 PAX6 PBX3 PBXIP1 PCBP1 PCDH17 PCDHA2 PCDHA3 PCDHA4 PCDHA5 PCDHB11 PCDHB12 PCDHB13 PCDHGC3 PCDHGC4 PCGF5 PCNA PCSK1 PCSK2 PDCD5 PDE3B PDE4B PDE4D PDE4DIP PDE5A PDE7B PDGFB PDGFRA PDIA6 PDIK1L PDK2 PDPR PDS5B PDX1 PDXDC1 PDZD2 PEBP1 PEG10 PELI2 PEMT PEX26 PF4V1 PFKFB3 PFKL PFN2 PFN3 PGBD4 PGRMC2 PHACTR4 PHAX PHF21A PHGDH PHLDA1 PHLPP1 PHRF1 PHYHIP PHYHIPL PIAS1 PIEZO2 PIGK PIK3AP1 PIK3CB PIM1 PISD PITPNC1 PIWIL3 PKD1 PKD2L1 PKIB PKIG PLA2G15 PLCD3 PLCL2 PLEKHA1 PLEKHA6 PLEKHG4 PLEKHJ1 PLK2 PLPP6 PLXNA1 PLXNA2 PLXNB1 PLXNB3 PM20D2 PMF1 PMF1-BGLAP PMM1 PNMA2 PNN PNRC1 POLE2 POLR1B POLR1C POLR2A POLR3D POLR3H POP7 POTEF POU2F1 PPCDC PPCS PPFIA1 PPM1H PPP1CB PPP1R12C PPP1R1B PPP1R3C PPY PRDM16 PRDM4 PRELID3B PRICKLE2 PRICKLE4 PRKACB PRKAG2 PRKCE PRLH PRMT2IP PROK1 PRP4K PRPF38B PRPF6 PRR14L PRR7 PRRC2B PRSS23 PRSS35 PRUNE2 PSEN1 PSMA1 PSMA5 PSMB10 PSMD4 PSMD6 PSME2 PSME4 PSMF1 PSMG2 PSTPIP2 PTEN PTGES2 PTH1R PTK2B PTK6 PTK7 PTMA PTPN1 PTPN12 PTPN21 PTPRF PTPRT PTPRU PURA PUS7L PXN PYM1 QNG1 QPCTL R3HCC1L R3HDM2 RAB11A RAB26 RAB27A RABGAP1L RAD1 RAD18 RAD21 RAD52 RAD9A RAI1 RAI14 RALA RANBP2 RAP1GAP RAPGEF1 RAPH1 RARA RASAL2 RASD1 RASGRF1 RASSF5 RASSF7 RB1 RBBP5 RBM39 RBPJ RBX1 RCCD1 RCOR1 RCOR3 REEP4 REN RENBP RER1 RERG RESF1 RETREG2 REV3L REX1BD RFFL RFPL2 RFX2 RFX6 RGL3 RGS20 RGS4 RGSL1 RHBDF2 RHOB RHOU RIC8A RIPPLY2 RMND1 RNASE4 RNF103 RNF150 RNF152 RNF186 RNF212B RNF214 RNF24 RNF38 RNH1 RNMT ROBO2 ROMO1 ROR1 RORA RPGRIP1L RPL24 RPL27A RPL3 RPL41 RPL7L1 RPL8 RPP14 RPS10 RPS10-NUDT3 RPS11 RPS14 RRAGC RREB1 RRM2 RRS1 RSAD1 RSF1 RSPH6A RSPO3 RTCA RTCB RTKN2 RTL6 RTN4 RTN4R RTN4RL1 RTP3 RUSC1 RWDD3 RXFP4 RXRA RYBP S100A2 SAE1 SAMD1 SAMD10 SAMD13 SAMD3 SAMD4A SAMD5 SAMD8 SART3 SAXO4 SBF2 SCAP SCD SCG2 SCGB1A1 SCN2A SCNN1A SCOC SCP2 SCUBE1 SDC2 SDK1 SEC14L1 SEC22B SEC23A SEC31B SELENON SELENOO SELENOT SENP3 SERP1 SERPINB1 SESN1 SETBP1 SF3A2 SFR1 SFXN2 SGCE SGK3 SH2D3C SH2D7 SH3GLB1 SH3TC1 SHB SHC4 SHLD2 SIK2 SIK3 SIPA1L3 SIX4 SKI SKIC3 SLAIN2 SLC12A2 SLC14A1 SLC16A9 SLC20A2 SLC23A3 SLC24A3 SLC25A15 SLC25A17 SLC25A34 SLC25A35 SLC25A38 SLC25A39 SLC25A40 SLC29A3 SLC2A11 SLC2A13 SLC2A6 SLC2A8 SLC30A4 SLC30A8 SLC35A4 SLC35D1 SLC35F3 SLC35F4 SLC35G6 SLC35H1 SLC38A10 SLC38A2 SLC45A1 SLC4A7 SLC4A9 SLC52A1 SLC60A2 SLC67A1 SLC6A6 SLC7A1 SLC7A2 SLC7A8 SLC8A1 SLCO5A1 SLK SMARCC2 SMCO4 SMG7 SMIM19 SMIM29 SMIM31 SMNDC1 SMOC1 SMPD1 SMPD2 SMPD4 SMU1 SMUG1 SMURF1 SNAP25 SNAP91 SNRPA1 SNRPB SNRPD2 SNRPE SNTG1 SNU13 SNX25 SNX9 SOAT1 SOCS2 SOCS6 SORBS2 SORL1 SORT1 SOX4 SOX9 SP2 SP9 SPACDR SPATA20 SPATA3 SPATA31F3 SPATA31H1 SPATA6L SPATA7 SPATS1 SPATS2L SPG11 SPIN1 SPIRE1 SPOCD1 SPON2 SPRED2 SPSB1 SPTBN4 SRA1 SRARP SREBF2 SRMS SRRM1 SRRT SSBP2 SSBP3 SSBP4 SSH2 SSR3 ST3GAL5 ST7L STAG1 STARD10 STARD7 STAT4 STBD1 STEAP1 STK10 STK40 STT3B STX16 STX1A STXBP6 SUDS3 SUMF2 SURF1 SURF2 SYF2 SYNGAP1 SYNGR2 SYNJ2 SYT13 SYT14 SYT17 SYT7 SZRD1 TAF12 TAF1C TAF7 TAF8 TANGO2 TAOK3 TAS2R40 TASOR2 TATDN3 TAX1BP3 TBC1D15 TBC1D2 TBC1D2B TBC1D32 TBC1D4 TBC1D7 TBC1D9 TBC1D9B TBL1X TBL1XR1 TBX6 TCF12 TDG TDP2 TEAD1 TENT5A TENT5C TEPSIN TET2 TEX264 TFB1M TGIF1 THAP10 THAP4 THBD THOC3 TIAL1 TIFAB TIMM22 TIMM44 TINF2 TIPARP TLE2 TLE3 TLK1 TMA7 TMCC3 TMCO4 TMED2 TMEM11 TMEM121 TMEM127 TMEM132B TMEM132C TMEM140 TMEM141 TMEM151B TMEM161A TMEM17 TMEM170A TMEM178B TMEM191B TMEM192 TMEM200A TMEM242 TMEM258 TMEM269 TMEM41A TMEM65 TMEM82 TMEM88 TMEM95 TMIGD1 TNFRSF1A TNFRSF21 TNFSF13 TNIK TNIP2 TNK2 TNRC6B TNS3 TOB1 TOLLIP TOMM6 TOR2A TOX TP53 TP53INP1 TP53INP2 TPBG TPD52 TPPP3 TPRG1 TRADD TRAF5 TRAPPC3 TRAPPC6B TRIB1 TRIB2 TRIM2 TRIM69 TRIO TRIOBP TRIP6 TSC22D1 TSC22D3 TSEN54 TSG101 TSPAN14 TSPAN16 TSPAN4 TSPAN9 TSPYL4 TTC22 TTC24 TTC33 TTC39C TTC8 TTL TTYH2 TUBA1A TUBA1B TUBB TULP1 TUNAR TWF1 TXNDC16 TXNRD1 TYK2 UBA1 UBAC1 UBB UBE2D3 UBE2G2 UBE2Q1 UBE2R2 UBE2V1 UBE4A UBE4B UBL3 UBN1 UBR5 UBXN1 UCHL3 UFD1 UGGT1 UHRF1 ULK4 UNC119B UNC13B UNC80 UPP2 UQCC6 UROC1 USE1 USP12 USP27X USP3 USP46 USP6NL USP7 UTP3 UTRN VAMP1 VAMP8 VAPA VAV2 VCF1 VDAC2 VEGFA VEZF1 VGLL4 VLDLR VNN2 VOPP1 VPS13C VPS37D WBP4 WDFY2 WDFY3 WDR18 WDR25 WDR81 WDR87 WFIKKN2 WIF1 WIPI1 WNK1 WNT2B WNT4 WNT5B WNT7B WNT9A WRAP53 WSCD1 WSCD2 WWC2 XPA XPO7 XPR1 XTBD1 XXYLT1 YARS2 YBX2 YPEL3 YPEL4 YTHDF2 YWHAQ YWHAZ ZBTB10 ZBTB14 ZBTB16 ZBTB21 ZBTB4 ZBTB9 ZC3H10 ZC3H14 ZC3H8 ZCCHC2 ZDHHC14 ZFAND4 ZFAND5 ZFHX3 ZFP36L2 ZFP62 ZFP90 ZFPM1 ZFTA ZKSCAN8 ZMIZ1 ZMYND12 ZNF157 ZNF20 ZNF213 ZNF25 ZNF251 ZNF267 ZNF280D ZNF318 ZNF326 ZNF33B ZNF34 ZNF37A ZNF385D ZNF438 ZNF462 ZNF491 ZNF503 ZNF507 ZNF512 ZNF512B ZNF516 ZNF517 ZNF524 ZNF561 ZNF568 ZNF580 ZNF581 ZNF593 ZNF598 ZNF608 ZNF618 ZNF646 ZNF668 ZNF69 ZNF697 ZNF703 ZNF706 ZNF763 ZNF771 ZNF778 ZNF784 ZNF829 ZNF836 ZNF839 ZNF843 ZNF844 ZNF865 ZNRF1 ZNRF2 ZPR1 ZSCAN20 ZSCAN25 ZSCAN9
Column: 41467_2019_9975_MOESM8_ESM.xlsx-Sheet1-Supplementary_Data_5_Islet_enhancers_in_direct_chromatin_loops_to_gene_promoters
Caption: one direct loop to an active enhancer element (Supplementary Fig. 2e and Supplementary Data **5**)  Supplementary Data 5

Genes (1247): AARS2 AATF ABAT ABCA1 ABCA10 ABHD11 ABHD12 ABHD5 ABL1 ABLIM1 ABRACL ABTB2 ABTB3 ACBD3 ACTN4 ADAMTS2 ADAMTS6 ADCY4 ADNP ADO ADORA2A ADPGK AEN AFF1 AFF4 AFTPH AGBL3 AGO2 AHCYL1 AHDC1 AJAP1 AKR1B15 AKTIP ALCAM ALDH1A1 ALDH4A1 ALKBH2 ALOX15 ALPL AMACR AMBP AMMECR1 ANGEL1 ANKH ANKLE1 ANKRD11 ANKRD17 ANKRD24 ANKRD36 ANKRD36C ANKRD6 ANKRD60 ANP32B ANTXR1 AP2S1 AP3M2 AP3S2 APBB2 APEH APOBEC4 APPL2 ARAP1 ARHGAP22 ARHGAP24 ARHGAP26 ARHGAP5 ARHGEF10L ARHGEF12 ARHGEF17 ARHGEF4 ARID1A ARID1B ARID3A ARID5B ARL4C ARL6IP1 ARLN ARMC2 ASAP2 ASCC1 ASCC2 ASIC2 ASPG ASPH ASXL3 ATF7IP ATG16L1 ATP5PO ATP6V0E2 ATP6V1G1 ATP8A1 ATXN7L1 AUTS2 AXDND1 AXIN2 B3GALT5 B3GNT2 B9D1 BACH2 BAHCC1 BAIAP2 BAMBI BARX2 BBS10 BCAR3 BCAS4 BCL11A BCL2L1 BCL2L11 BCL6 BCL7A BCL9 BCOR BCR BHLHE41 BICRA BICRAL BIN3 BMAL1 BMI1 BMP5 BNIP3L BOC BOD1 BOLA3 BRD7 BRWD1 BTBD2 BTBD3 BTG1 BTG3 BUB1B-PAK6 BZW1 C11orf65 C12orf75 C14orf39 C1QL1 C1QTNF12 C1QTNF8 C4orf50 C5orf58 CA11 CACNA1C CACNB2 CADM1 CADPS CALB2 CALCB CALCR CALCRL CALM1 CALM2 CAMK1G CAMK2D CAPZB CARHSP1 CARM1 CARMIL1 CARMIL3 CASP7 CASQ1 CASQ2 CAST CASTOR1 CASZ1 CATSPERG CBR4 CBX6 CC2D2A CCDC124 CCDC197 CCDC198 CCDC34 CCDC57 CCDC80 CCDC85C CCDC9 CCDC92 CCNF CCNT2 CD2AP CD300A CD7 CD82 CD9 CDC14A CDC20 CDC23 CDC42BPA CDC42BPG CDC42EP2 CDC42EP3 CDIP1 CDK14 CDK5R1 CDK6 CDX2 CDYL CEACAM21 CEBPB CEBPE CENPM CEP295 CERS5 CES5A CFAP20DC CFAP251 CFAP58 CFAP61 CHD9 CHGA CHGB CHMP6 CHRNA1 CHST2 CHTF8 CIMIP5 CITED2 CKAP4 CLDN4 CLK3 CLMB CLPB CLPX CLSTN2 CMIP CMTM3 CNKSR3 CNNM2 CNNM4 CNOT10 COBLL1 COG1 COG2 COG4 COL28A1 COL8A2 COLGALT2 COMMD4 COPG1 COPS8 CORO2B COTL1 COX10 COX7A2L CPD CPEB4 CPNE2 CRACDL CREB5 CREBBP CRIM1 CRISP1 CRMP1 CRYM CSK CSNK1A1 CSNK2A2 CSRP1 CSTF3 CTBP1 CTDSP1 CTDSPL CTR9 CTTNBP2 CTTNBP2NL CUX1 CX3CR1 CXXC4 CYB561D1 CYB5R3 CYLD CYP2U1 CYS1 D2HGDH DAAM1 DACH1 DACT2 DAGLA DAPK1 DAPK2 DAZL DCTN6 DDR1 DECR1 DENND4A DENND6B DERL1 DES DGKD DGKH DGUOK DHRS3 DHRS4 DHX36 DHX40 DIP2B DIP2C DIRAS2 DIRAS3 DIXDC1 DLG5 DLX3 DLX5 DMAP1 DMRTA1 DNAAF2 DNAJC27 DNM1L DNM2 DNMT3A DPEP2 DPP6 DPP7 DPY19L1 DPY19L2 DPYSL3 DRC8 DSCAM DSG2 DST DTWD2 DTX3L DTX4 DUSP1 DUSP10 DUSP4 DUSP5 DUSP7 DYNC1H1 DYNLRB1 DYRK2 DYRK3 E2F6 EBLN2 EDEM2 EEIG1 EEPD1 EFHC1 EFNA2 EFNA4 EFR3B EHBP1 EIF4A3 EIF4E3 EIF5 ELAVL1 ELAVL3 ELAVL4 ELF2 ELK4 ELL2 ELMO1 ELMO2 ELP6 EML5 ENAH ENOX1 ENPP2 EPB41L2 EPB41L3 EPB41L4B EPC2 EPOP EPOR ERCC4 ERCC6 ERGIC1 ERN1 ERRFI1 ESPN ESRP2 ETS1 ETV6 EXOSC2 EZR FAM107A FAM107B FAM117A FAM124A FAM135B FAM167A FAM171B FAM222A FAM53B FBL FBXL22 FBXO11 FBXO27 FBXO28 FBXO3 FBXO34 FCRL6 FEM1A FFAR3 FGD2 FGF1 FGF18 FGGY FHDC1 FJX1 FKBP5 FLNB FMNL2 FNBP1 FNBP1L FNDC3B FNIP2 FOXJ1 FOXJ3 FOXK1 FOXN3 FOXO1 FOXP1 FOXP2 FOXP4 FRA10AC1 FRK FRMD7 FRS2 FRY FRYL FSTL4 FUBP3 FUCA1 FUS FXYD2 FYB2 FYN FZD4 FZD5 G6PC2 GABRB3 GAD1 GAD2 GADD45A GADD45B GADD45G GALNT7 GALP GALR3 GAS2 GATD3 GCNT1 GCNT4 GDA GDF11 GDF5 GEM GET4 GFAP GFRA2 GGT5 GID4 GJD3 GLG1 GLIS3 GLRA1 GLYATL2 GM2A GMPR GNAI1 GNAI3 GNAO1 GNAS GNAT1 GNAZ GOLGA7B GPC1 GPD2 GPR37L1 GPRASP1 GPRASP2 GPRIN3 GRB10 GRIN2A GRK3 GRM4 GSE1 GSTA2 GTF2E2 GTF3C6 GUCY1A1 H2AX H3-3A HACD2 HAP1 HAPLN1 HDDC2 HEATR3 HECA HECTD3 HERC3 HERPUD2 HES1 HINT3 HIPK3 HIVEP2 HLA-C HLX HMGB1 HMGCR HNRNPF HOMEZ HOOK2 HOXB9 HS3ST3B1 HS6ST1 HSD11B1 HSD3B7 HSPA13 HSPA9 HTR1F HUNK ICAM2 ID2 IER5L IFFO1 IFI27L2 IGF1R IGFBP3 IGFBP7 IGSF21 IGSF8 IKZF2 IL18R1 IL6ST INF2 INHBA INHBB INIP INPP4B INPP5F INPPL1 INSM1 INTS3 INTS6 IPO5 IQCN IQGAP2 IQSEC1 IQSEC2 IRAG1 IRAK2 IRF1 IRF2 IRF2BP2 IRF2BPL IRS1 IRS2 ITPR1 ITPR3 ITPRID2 JADE1 JADE2 JAG1 JDP2 JMJD1C JUND KANK2 KANK3 KASH5 KAT6A KAZN KBTBD6 KBTBD7 KCNC1 KCNF1 KCNG3 KCNJ11 KCNJ3 KCNJ6 KCNK1 KCNK9 KCNMA1 KCNRG KCTD12 KCTD8 KDM4A KIF13A KIF27 KIF3C KIFC3 KIRREL3 KLC2 KLF11 KLF13 KLF4 KLF6 KLF7 KLF9 KLHDC4 KLHL25 KLHL27 KLHL29 KMT2C KPNA3 KPNA4 KRT28 KRT85 KRTAP17-1 LACC1 LARGE1 LCA5 LDHD LDLR LDLRAD3 LDLRAD4 LHFPL6 LIMCH1 LIMS1 LIPA LIPG LIPH LIPM LMCD1 LMTK2 LOXL2 LPGAT1 LPIN3 LRCH1 LRFN2 LRIG1 LRRC37A3 LRRC4 LRRC59 LRRTM3 LRRTM4 LSAMP LSG1 LSM11 LSS LTBP4 LURAP1L LYST MAF MAFB MAGI1 MAGI2 MAML2 MAML3 MAN1A1 MAN1C1 MAP1B MAP2 MAP2K7 MAP3K11 MAP3K14 MAP3K5 MAP4K4 MAP6 MAP7 MAPKAPK2 MAPRE3 MARCKS MARK2 MAST4 MATN1 MB MBNL1 MBP MC3R MCF2L MCTP2 MDK ME3 MEAK7 MED13 MED26 MED7 MEF2A MEF2D MEIS1 MEIS2 MEST MEX3B MFHAS1 MFSD1 MGAT5 MIA2 MICAL3 MISP3 MLF2 MLKL MLLT3 MMAA MMP15 MMP16 MNMIP1 MRM1 MRPL20 MRPL23 MRPS10 MRPS28 MRPS33 MRTFA MSI2 MSL2 MST1R MT1X MT2A MTCH1 MTFR1L MTSS2 MTUS1 MXD1 MXD3 MYL12A MYL7 MYO1B MYO3A MYOZ3 MYT1L N4BP2 NAA50 NACA NADK NALF1 NAPA NAT8 NAV1 NBDY NBEA NBL1 NCAM1 NCAPG2 NCOA2 NDRG1 NDUFA6 NDUFAF6 NEBL NECAB1 NECAB2 NECTIN1 NECTIN2 NEDD4L NEMF NEMP1 NEURL1 NEURL3 NFIL3 NFKBIA NHLRC1 NHS NHSL3 NIBAN2 NKD1 NKX6-1 NLRP1 NMNAT2 NOL4 NOSTRIN NPAS2 NPEPL1 NPIPB2 NPPC NPTN NPTX2 NR2C2 NR3C1 NR3C2 NR4A1 NR4A2 NR4A3 NRCAM NREP NRN1L NRP1 NRP2 NRSN2 NRXN2 NSUN7 NT5DC1 NUBP1 NUDT14 NUDT16L1 NUDT17 NUDT4 NUP160 NXPH3 OLFM1 OMP OR13J1 OR56A1 OSR1 OTOR OTUD6B OXA1L OXCT1 P3H3 PAM16 PAPPA PARL PARP14 PARP6 PARP8 PARVB PATL1 PAX6 PBX3 PBXIP1 PCBP1 PCDH17 PCGF5 PCSK1 PCSK2 PDCD5 PDE4B PDE4D PDE4DIP PDE7B PDGFB PDGFRA PDK2 PDPR PDS5B PDXDC1 PDZD2 PELI2 PEX26 PF4V1 PFKFB3 PFKL PFN2 PFN3 PGRMC2 PHACTR4 PHF21A PHLDA1 PHYHIPL PIAS1 PIEZO2 PIGK PIK3CB PIM1 PITPNC1 PIWIL3 PKD2L1 PKIB PKIG PLCL2 PLEKHA1 PLEKHA6 PLK2 PLXNA2 PLXNB3 PM20D2 PMM1 PNN POLR1B POLR3H POTEF POU2F1 PPFIA1 PPM1H PPP1CB PPP1R12C PPP1R1B PPP1R3C PPY PRDM16 PRDM4 PRICKLE2 PRKACB PRKAG2 PRKCE PRLH PRMT2IP PROK1 PRP4K PRPF38B PRR7 PRRC2B PRSS23 PRSS35 PRUNE2 PSEN1 PSMA5 PSMD4 PSMD6 PSMF1 PSTPIP2 PTEN PTK2B PTK7 PTPN12 PTPRF PTPRT PURA PXN PYM1 QNG1 R3HCC1L R3HDM2 RAB11A RAB27A RABGAP1L RAD18 RAD21 RAD9A RAI14 RALA RANBP2 RAP1GAP RAPGEF1 RARA RASGRF1 RASSF5 RBBP5 RBPJ RCCD1 RCOR1 RCOR3 REN RENBP RERG RESF1 REV3L REX1BD RFFL RFX2 RFX6 RGL3 RGS4 RHBDF2 RHOB RHOU RNF103 RNF150 RNF152 RNF214 RNF24 RNF38 RNH1 ROBO2 ROR1 RORA RPL24 RPL27A RPL3 RPL7L1 RPS14 RRAGC RREB1 RRM2 RSPH6A RTCA RTCB RTL6 RTN4 RTN4R RTP3 RUSC1 RWDD3 RXRA RYBP S100A2 SAE1 SAMD13 SAMD4A SAMD5 SART3 SAXO4 SCAP SCD SCG2 SCGB1A1 SCN2A SCOC SCUBE1 SDC2 SDK1 SEC14L1 SEC22B SEC31B SELENON SELENOO SERPINB1 SETBP1 SFR1 SGK3 SH3GLB1 SH3TC1 SHB SIK2 SIK3 SIPA1L3 SIX4 SKI SLAIN2 SLC14A1 SLC16A9 SLC24A3 SLC25A17 SLC25A38 SLC25A39 SLC25A40 SLC29A3 SLC2A11 SLC2A13 SLC2A6 SLC2A8 SLC35D1 SLC35F3 SLC35F4 SLC38A2 SLC45A1 SLC4A7 SLC60A2 SLC6A6 SLC7A1 SLC7A2 SLC8A1 SLCO5A1 SLK SMARCC2 SMCO4 SMG7 SMIM29 SMIM31 SMNDC1 SMOC1 SMPD1 SMU1 SMUG1 SMURF1 SNAP91 SNRPA1 SNRPB SNRPE SNTG1 SOAT1 SOCS2 SOCS6 SORBS2 SORL1 SOX4 SOX9 SP2 SP9 SPACDR SPATA20 SPATA31F3 SPATS1 SPATS2L SPG11 SPIN1 SPOCD1 SPON2 SPRED2 SPSB1 SPTBN4 SRARP SRRM1 SSBP2 SSBP3 SSBP4 STAG1 STARD7 STAT4 STBD1 STEAP1 STK40 STT3B STX1A STXBP6 SUMF2 SYF2 SYNGR2 SYNJ2 SYT13 SYT14 SYT17 SYT7 TANGO2 TAS2R40 TASOR2 TBC1D15 TBC1D2 TBC1D32 TBC1D4 TBC1D7 TBC1D9 TBC1D9B TBL1X TBL1XR1 TEAD1 TENT5A TENT5C TET2 TEX264 TFB1M TGIF1 THAP4 THBD TIAL1 TIMM22 TINF2 TLE2 TLE3 TLK1 TMCC3 TMED2 TMEM11 TMEM121 TMEM132B TMEM132C TMEM140 TMEM161A TMEM17 TMEM170A TMEM178B TMEM269 TMEM41A TMEM65 TMIGD1 TNFRSF1A TNFRSF21 TNIK TNIP2 TNK2 TNRC6B TNS3 TOLLIP TOR2A TOX TP53INP2 TPD52 TPPP3 TRAF5 TRIB1 TRIB2 TRIM2 TRIM69 TRIO TRIOBP TSC22D1 TSC22D3 TSG101 TSPAN14 TSPAN16 TSPAN4 TSPAN9 TSPYL4 TTC33 TTC39C TTC8 TTL TTYH2 TULP1 TUNAR TXNRD1 TYK2 UBA1 UBAC1 UBB UBE2D3 UBE2G2 UBE2Q1 UBE2R2 UBE2V1 UBE4A UBE4B UFD1 UGGT1 UHRF1 ULK4 UNC13B UNC80 USE1 USP12 USP6NL USP7 UTP3 UTRN VAMP8 VAPA VAV2 VDAC2 VEGFA VEZF1 VGLL4 VLDLR VNN2 VOPP1 VPS37D WBP4 WDFY2 WDFY3 WFIKKN2 WIF1 WIPI1 WNT4 WNT5B WNT7B WNT9A WSCD1 WSCD2 WWC2 XPA XPR1 XTBD1 XXYLT1 YARS2 YWHAQ YWHAZ ZBTB10 ZBTB14 ZBTB16 ZBTB9 ZC3H8 ZCCHC2 ZDHHC14 ZFAND5 ZFHX3 ZFP62 ZFP90 ZFPM1 ZKSCAN8 ZMIZ1 ZNF157 ZNF20 ZNF213 ZNF25 ZNF251 ZNF267 ZNF318 ZNF326 ZNF385D ZNF438 ZNF462 ZNF503 ZNF507 ZNF561 ZNF608 ZNF618 ZNF703 ZNF706 ZNF778 ZNF836 ZNF839 ZNRF1 ZNRF2 ZPR1 ZSCAN20 ZSCAN25 ZSCAN9
Column: 41467_2019_9975_MOESM7_ESM.xlsx-Sheet1-Unnamed_1
Caption: were in a loop to a gene promoter (Supplementary Fig. 2d and Supplementary Data **4**)  Supplementary Data 4

Genes (84): ABO ACSL1 ADAMTS9 ADCY5 ANK1 ANKRD55 AP3S2 APOE ARAP1 ARL15 BCAR1 BCL11A BCL2 C2CD4A CCND2 CDC123 CDKAL1 CENPW CILP2 CMIP CTBP1 DUSP8 FAF1 FTO GCK GCKR GLIS3 GLP2R GPSM1 GRB14 GRK5 HHEX HLA-DQA1 HMG20A HMGA2 HNF1B HNF4A HSD17B12 HSF1 IGF2BP2 IRS1 JAZF1 KCNJ11 KCNK16 KLF14 KLHL42 LAMA1 LPP MACF1 MPHOSPH9 MTNR1B NOTCH2 NRXN3 PEPD POU5F1 PPARG PRC1 PROX1 PTPRD RASGRP1 RBMS1 SLC16A13 SLC30A8 SPRY2 SRR SSR1 ST6GAL1 TCF7L2 THADA TLE1 TLE4 TMEM154 TMEM163 TP53INP1 TSPAN8 UBE2E2 UBE3C VPS26A WFS1 ZBED3 ZFAND3 ZFAND6 ZMIZ1 ZZEF1
Column: 41467_2019_9975_MOESM9_ESM.xlsx-Sheet1-Unnamed_3
Caption: of association; PPA for variants at both known T2D loci and genome-wide1,2,23 (Supplementary Data **6**)  Supplementary Data 6

Paper: PMC6505525
